Gene lists read by software from the paper's tables and supplementary files (Rummagene). Names were converted to human gene symbols, whatever the organism studied; row order is not kept.

Genes (6): C4A C3 C7 C5 C6 C2
Column: 41467_2020_20684_MOESM3_ESM.xlsx-Fig_3-Unnamed_1; 41467_2020_20684_MOESM3_ESM.xlsx-Fig_4-Unnamed_38

Paper: PMC7814062
